Paper: PMC9114286
Gene lists read by software from the paper's tables and supplementary files (Rummagene). Names were converted to human gene symbols, whatever the organism studied; row order is not kept.

Column: 12931_2022_2045_MOESM1_ESM.xlsx-Sheet1-Unnamed_4
Caption: and viability were assessed using the Countess II automated cell counter (Thermo Fisher Scientific). **1**  Additional file 1. Staining panels
Genes (12): TBX21, HNF1A, CD14, NCAM1, CD19, KLRB1, TOX, CD38, EOMES, ZBTB16, CD4, CD8A

Column: 12931_2022_2045_MOESM1_ESM.xlsx-Sheet1-Unnamed_11
Caption: and viability were assessed using the Countess II automated cell counter (Thermo Fisher Scientific). **1**  Additional file 1. Staining panels
Genes (9): CD19, CD8A, CD4, KLRB1, TIGIT, CD38, CD14, NCAM1, CCR5
